Paper: PMC5203921
Gene lists read by software from the paper's tables and supplementary files (Rummagene). Names were converted to human gene symbols, whatever the organism studied; row order is not kept.

Column: MI2016-3894816.nxml--Genes
Caption: house-keeping gene (GAPDH) levels. The sequences of primers for target genes are shown in **Table 2**  Sequences of qRT-PCR primers for target genesGAPDHSART1MxAOASPKR
Genes (5): EIF2AK2, GAPDH, MX1, SART1, SMOC1
